Paper: PMC10643547 (part 2 of 2)
Source: Rummagene, which extracts columns of genes from supplementary tables. Genes are given as human symbols even where the study used another organism, and not in the table's order.

Column: DataSheet_4.xlsx-Sheet_1-Unnamed_0
Caption: Click here for additional data file
Genes (2063): SHANK1, POLD4, GIT2, OTUD5, TUSC1, PHAX, CARD8, MRAS, TCEAL8, RGPD4, KLRC2, STOM, PAPSS1, HADHB, ABHD17A, PCBP3, ICMT, QSOX2, PGM1, TP53INP1, SLC45A2, SELENBP1, AP1S1, RFXANK, TMEM50B, SCAND1, SPAG5, ZNF79, DUS3L, KCNJ9, RAN, PLOD2, GPRASP1, ZWILCH, BRI3, PSCA, MLANA, DOK5, PRPF18, AP1G1, DDB1, TUSC3, BATF2, CDC42SE1, SRPX, MRE11, MACROH2A2, FANCC, APOO, TMEM198, ZRANB1, PAICS, PDE6C, APOC1, APOL3, IDS, DFFA, SPRED1, LMTK1, EGLN1, STK4, HBP1, ZKSCAN2, GFUS, UBE2G2, ERGIC2, EMC10, TRIM28, MFSD12, LDLRAD3, CYP27A1, FBXO27, AHI1, PRKAB2, DAZAP2, SLC26A11, WDR41, ATP2C1, AP1B1, LENG1, FKBP7, GRIN2D, ANK1, SLC35A3, IDO1, SFSWAP, LYPLA1, NAA20, POLR1D, CMPK2, REP15, PHLDB3, YBX1, SCRIB, CHI3L1, HECA, ZFYVE26, BRIP1, IFNL1, NSF, DARS2, NFIC, PTH2R, SASH1, RP9, RBFOX2, NEXN, AFDN, LARS1, KMO, ATP5F1C, SOCS2, ODAD4, ABCE1, BASP1, PTN, LY96, STIM2, MAP4K1, IL17RA, EFR3B, IL2RA, CCDC80, FIGN, CTSK, ICE1, KRTAP19-1, HMGB2, RNF167, SERPINB1, ILKAP, ALDH1A1, DZIP1L, CPA2, SF3B5, FBXL14, RNF182, DNAH6, MAGEH1, IL21, FXN, CERS1, HR, COL4A2, BHLHE41, OMA1, YTHDF1, ASMT, HPSE, GPR137B, ZNF169, SNIP1, NBPF19, TRIM27, WDPCP, TNFRSF8, SEMA3C, SLC15A4, RALGDS, CXCL11, MFHAS1, TGM2, FDPS, NBPF11, AASS, ATOX1, ROPN1B, ITGA5, COMMD3, HEBP2, SGCB, AQP3, UFM1, TSPYL5, ZNF845, PLA2G10, CELF6, MAP4K3, PTMA, HIBADH, GOLGA6L9, RBMS2, NCF4, EDNRB, SPP1, SRD5A1, ERCC5, CCND1, GAS2L3, CKAP5, DNAAF10, TCF4, ZNF830, ARHGEF2, DDX60L, SOX10, COL9A3, MAP10, ESPL1, PNPLA4, MAN1A2, DIPK1C, PAM, DHRS13, WDR74, CCL2, ETV7, NT5E, COPS6, PRIM1, GP6, CENPL, DUSP8, ZNF772, NOSIP, UQCRFS1, CREBL2, BRMS1, GPR137, FDCSP, RAD54L, RHBDF1, ABLIM3, MAP3K2, ADAMTS3, COL28A1, FAM234B, CIMAP1B, STK32A, SORBS2, PRPH2, NPW, ZNF697, SPDYE2B, RUFY1, PLA2G4A, TM4SF1, ZNF519, SPRY2, CTRC, IGSF3, SIVA1, GALNT10, RASL11B, OSTM1, PRDM5, IFNLR1, BTLA, HIC2, FBLN1, DLL1, ARL4C, MAP1LC3A, ZC3H3, WLS, TNFSF12-TNFSF13, PLEKHO2, AAAS, ATAD3B, PYHIN1, TMEM107, EPB41L4A, CXCL9, SEC14L2, PEX19, IKZF5, CNDP2, CDC42SE2, ACO2, PDE10A, RAB35, AGK, SLC2A8, ZNF433, INAFM2, DDOST, BCL11B, CAPN1, SLC25A16, CHRNB1, NBPF1, CBX3, GOLGA8A, TSEN54, ZNF324, F2R, CEND1, RGPD6, MIPEP, RAB11B, TRIM2, DBF4, CCDC62, CCNE2, SH3KBP1, RBSN, CLIC3, PMM2, COQ9, RALBP1, SOX9, ASB4, CYP7B1, ASB6, FASTKD5, RUMY2, AHNAK, SMIM26, DUSP5, TRIB3, APOA1, ACP4, PRR19, COL6A3, ARHGAP26, NFIB, KIF21B, TPRN, GOLGA8O, GRK3, MTR, NUTM2A, MED25, MAGI3, WIPI2, RAD54B, GNAS, ABHD12B, SOS2, DUS1L, ACAA2, DHDDS, HDAC8, VPS45, FNDC9, TPGS2, DHODH, TRIM47, SDHD, ZNF217, CSNK2A3, TSSK4, TNFRSF10D, PFN1, SMARCD3, RNASEH2B, S100P, CCDC157, CPQ, AIDA, HACD1, NRN1, DOCK9, EPHB4, ISCA2, CD101, VWA1, SLC71A2, LUZP1, LCMT1, PGK1, MCTP1, SRSF1, NCOA4, TANC1, XRCC5, ZNF365, LZTFL1, SETD1B, SRFBP1, HOXC6, SMIM10, CAPN7, ASAH1, TMEM68, SCAF4, MATCAP2, RAB27B, NCOA7, ABLIM1, BLNK, PHLDB2, BTBD9, CCDC17, CENPM, TJP1, RSPH10B, SP2, ADAMTS4, NOL7, TSPAN3, GPD1L, PHOSPHO1, YPEL5, TLE6, SLC37A2, GLB1L, CREBBP, RUNX3, JDP2, NAALADL2, POU6F1, SPARCL1, CADPS2, TRIP4, CCDC12, NAP1L5, SCOC, CLNS1A, SBF1, TMEM216, MITF, NIT1, NSMAF, KRTAP13-2, CRY1, RALGPS1, TF, DGAT2, FAH, TSKU, PGBD2, PNMA6A, MAPDA, LCN10, HLA-DMB, NAA60, EXOSC8, NLRP9, MYRF, ACP1, CDK2, GSTP1, PACS2, TBL2, FKBP3, SSR3, SPG21, KPNA5, RUMY3, CLINT1, AUTS2, DLL3, HIPK2, PHF12, MAD2L1, TRPC1, MVK, TIMM13, UBASH3B, COL11A2, RPA4, PIR, DAPK1, SLC22A5, TGS1, ZC3H7A, RNF170, SSH3, PRIMPOL, HSBP1, LAMC1, ZNF441, EXOC8, DPM2, GTPBP6, MPRIP, TANGO2, SLC25A46, TRIQK, TSC2, NUPR1, TMEM69, TUBG1, NHLRC1, TRIM74, MERTK, CCDC85C, GBP5, RASSF8, SLC19A1, COPG2, BEX5, ELOVL5, SLC22A4, AP2M1, NRIP3, C1GALT1C1, RUFY4, CCT7, TUBB4A, WNK1, CASTOR2, PRMT2, NUDT7, MAGED4, SKIC2, ARHGEF28, CCDC88A, ZER1, PCDHGC3, G6PD, TIGD5, UCHL5, CCDC38, ELOVL2, DTYMK, MXI1, CENPP, GET4, DAAM2, H3C6, H2AZ1, ACVR2A, GABARAPL2, CDH19, CITED4, PDCD1LG2, PNMA8A, RASD2, ZNF829, ENPEP, RASSF1, NUDT13, ACADM, CLIC2, ST6GALNAC3, SLX9, TAF11, TFAP2A, YWHAE, TMEM243, SUCNR1, ADSS2, WSB2, KANK2, GLB1L3, TRAF7, WDR55, DLG5, DDX47, SBK1, WDR88, SELENOK, SLA, NR2F2, VPS54, GHITM, MMP17, SLC25A17, RIF1, ETV4, TMEM53, CA6, H3-5, CD4, VANGL1, COMMD8, USP36, CLDN1, CYGB, RAB20, ZNF536, UBD, FAM32A, HLA-DQB2, CAPN3, TOM1, PLAG1, GTF2B, ZXDA, ZNF736, SEPTIN1, CPOX, PLP1, MAGEA3, RLF, EPS15L1, HIPK1, EBPL, PRNP, VPS72, EIF2S2, NPL, FCGBP, OGG1, CADM1, TMX1, FOXD1, BABAM1, ARL2BP, PELI2, ISG20, EBF4, YRDC, TMEM178A, NCAPG2, ESRP1, SETD1A, GOLM1, PAX3, SLC24A5, SGMS2, EEIG1, ZNF112, FBXW5, EEF1AKMT2, PSMB7, TRIM6, POLE2, HLA-DQA2, MIDEAS, IPCEF1, SHISA2, CAST, SCG2, H1-4, RASSF4, SH3BGRL2, PCTP, KIR3DL3, EVA1B, YAP1, VPS51, MT1H, MCEE, CENPO, DNAJC10, OIP5, PTPRZ1, CTSV, PARN, ANK3, NAF1, YIPF5, POSTN, CNIH1, ADM, ATP6V0E2, HES1, POLDIP2, KCTD3, ZNF771, PPFIBP1, APH1A, DNAJC3, XXYLT1, PRELID2, CD40, ITCH, RASD1, ZBTB20, BCL7A, VDAC1, UBN1, CSPG4, MAGEA6, CYP26A1, PRC1, CRCP, ANXA2R, ELOVL1, TAX1BP3, CHAC2, TENT5B, ARL6IP1, ZNF296, FKBP1B, PRPF40A, SPDYE1, G6PC3, LOXL1, BCL9, LXN, ELFN1, ZCCHC24, COG3, ASTL, TSEN15, PACC1, UBXN7, CPXM1, INPP5F, DHX36, C1QA, JAK3, HSPBAP1, TBPL1, NECAP1, ABCA8, BLVRA, CTSB, TLR9, SDC3, AP2S1, IRX3, PDZRN3, PPM1L, ALDH1A3, EIF3G, DMC1, TIMM22, PYROXD2, MCTS1, BCCIP, SLC43A1, JADE1, GAS7, SEPTIN3, SLC6A17, PRKD3, ZCCHC17, MPP7, NRXN1, CFLAR, LTBR, IPO9, LMTK2, HNRNPDL, VPS25, RANBP1, MARCHF9, ILF3, SLC5A2, HAPLN3, SNAPC3, SOCS6, BAHD1, RFX7, METTL13, MBOAT2, COX19, SPESP1, MTFR1L, PMS2, CHST10, TNS1, CMTR1, CDKN1B, TES, DERA, SORD, TRIP13, TAPT1, NCALD, TM7SF3, NABP1, FOXO3B, MMP23B, SLC3A1, CRYAB, PRKAA1, RASGRF2, IGLL5, GPR143, IKBIP, LRFN4, RGPD3, ITGB3, GDF15, ZYG11B, REM2, BCR, PLA2G4C, CCSAP, SLC30A4, FRZB, USF3, ZNF507, ADORA3, UBALD2, RILP, CD164, RHOF, LRATD2, COL18A1, MAGEE1, MMP19, STAU2, ARHGAP11B, SLC6A16, ABCA7, IGFBP5, CHCHD7, ICOS, ABR, ENTPD4, SAP18, ARMC1, CEP104, GFOD1, SMC1A, ARID3A, MBTD1, HEBP1, COPRS, STXBP5, UPP1, IRS2, TAF3, LZTS3, HEXA, KNTC1, MAOB, PTK6, TYW1B, BCL2L1, CLCF1, CRELD1, MDN1, GZF1, SELENOM, SH2D1A, SIRT4, TMOD2, MAN1A1, PCDH7, SEPHS1, NUDT8, TAF4, ATL1, STX6, SLF1, HMGN1, FADS2, SGSM3, ZNF165, LAMA5, VCPIP1, SMIM13, SAYSD1, CREB1, OTUD3, CC2D2B, JAK2, SCG5, SDHAF1, TSPYL1, ATIC, TTR, GPR152, NNMT, ARL6IP5, HIBCH, CLCN3, SLC1A5, BACE2, INKA2, SP6, RGS13, GRINA, SERPINA3, TREM2, TMEM170B, SH2B3, ABCD2, ECT2, FUCA1, CSNK1E, VNN2, PTPN13, SEMA3A, R3HDM1, GUK1, CBX4, FGL2, YWHAG, GGH, CNRIP1, GRK2, RORC, CHEK2, RTL8B, H2BC11, ADGRG1, SLC26A6, FN1, SIRPA, CATSPERT, COL4A1, TYSND1, PTPRG, ATXN1L, FADS1, SYDE1, ALDH3A2, SCIN, LHFPL2, ODAD1, AKAP12, SPEF2, RECQL4, NPM3, TMEM101, KDM7A, CRYBG3, ACSF2, RBM22, PTGR1, MESP1, FAM227B, TCF19, ARFRP1, ARHGEF9, SETD4, NUDT6, MFSD1, CKS2, PARD6B, NDC1, FAM227A, MAPK11, NPM2, AGPAT4, GRK7, EXTL1, USP30, ALX1, MOSPD2, JTB, CENPI, KRABD4, PKN2, NHLRC3, SPDYE2, ARRDC3, CCRL2, TCN2, RGPD8, EYA1, BAIAP2L1, CD68, MMP16, TMEM106C, DIP2A, PIN4, CMBL, IL1R2, HIF1AN, RGS10, TIMM9, FBXO17, NUP107, TMBIM6, DCN, RPN1, VLDLR, HEY1, MDM4, RHOC, LIM2, BORCS8, DHX32, SNED1, BCL2L15, CACNA1D, TBC1D9, ANAPC2, VPS26C, FPGT, EMC2, TXNDC15, CENATAC, PDK4, YPEL2, SLC2A12, ZNF609, ZC2HC1A, PLIN4, HDAC1, GCNT7, CORO1C, IGFBP7, ATG7, SPAG6, INPP4A, MYO9B, PCF11, SEPTIN11, RAE1, ESCO1, VEPH1, RASAL2, SLC25A37, SLC35A5, PLEKHA2, PLEKHH3, KIRREL1, KLF13, FANCL, ETNK1, LIMK1, TIMM50, JOSD1, ALDH4A1, TNFSF14, SPRY4, RTN4RL2, SAFB2, TAOK2, TPD52L1, TSPAN10, PORCN, EZH2, IL5RA, PITPNM1, RERE, SOX5, ZNF571, CTSF, DCBLD2, PLOD3, FANCB, ODF2L, PRR11, ASB9, ETV5, NBEAL2, DNM1L, TMEM218, CTU2, GASK1B, LENG8, PIGN, TMEM171, TMEM44, NOG, SLC10A3, BCDIN3D, CHST7, UBE2W, VEZF1, SPC24, MIMS1, DPP3, SCART1, CFAP184, WDR59, CDH1, MOV10, PRPF3, HINT1, KREMEN1, ACIN1, AHCYL1, NKAP, RNF175, CNOT2, APBA3, ERP27, VPS9D1, TBX2, SYNGR3, EBF1, RAMP1, FRS2, LY6G5B, CLSTN3, WARS1, ANO10, ULK4, HSPB6, CRISPLD1, FOXK1, FAR2, ANTXR2, KIRREL2, UBE3B, MCM6, SLC7A8, AARS1, ATP13A1, STK38, CAMKK1, CCL18, SRGAP2C, CHPF, TBC1D4, GLDC, TMEM254, HNRNPLL, NXT1, CAP1, LAMA1, RIN1, GYG2, NFYC, TBC1D7, BLOC1S1, C1R, ASPH, ZNF14, NTHL1, IPO13, HNRNPA1L2, MSRB2, ZNF548, KIF1B, MS4A6A, C1QC, ABCC9, GPR161, GATA3, IL23A, MEIS1, TTN, NDN, SDK1, PDE3A, TBX3, PIGK, TNKS2, SORT1, FLVCR2, BCHE, DYNLT3, CYB5B, DCTN4, LAX1, ZFYVE21, RPN2, PPARGC1A, SYVN1, ALDH18A1, TMEM9, SPPL3, PURB, STXBP2, POLE3, BOD1L1, MAMLD1, CTHRC1, TNFAIP6, EZH1, USP35, KRT1, SYF2, GIGYF1, ZNF540, FAM162A, RHOB, SNCA, MELTF, SCD, GPR132, HAL, CRLF3, FNBP1L, DIPK1B, DNAJC25, ADAM10, RBM7, B3GALT4, SIT1, GNG4, CDK11A, NCOA2, CD40LG, IZUMO4, RPEL1, UBR5, SRGAP1, FAM117B, CEMIP, BYSL, ATOH8, TMX2, PLPBP, CXCL3, VWA5A, HSP90B1, ST3GAL6, TAF4B, LIMD2, UBL7, CHMP3, ARHGAP42, UBAC2, PLA1A, PDGFRB, EIF1B, CCL5, TAP2, TMEM71, NENF, KIF9, PLIN3, NUDT14, ZPBP2, GULP1, BCKDHA, PSD3, PRAME, RAB33B, HMGN4, PHF13, PCYT2, SMARCAD1, HLA-DQA1, NIPBL, TPCN2, IL26, EHBP1L1, CYFIP1, ASNSD1, PIM2, THAP11, BCAS2, STXBP6, AEBP1, VPS13D, DYNLT2B, GOLGA8B, MORN3, H2AC14, NDUFAF1, ISLR, TYRP1, SYT11, RXRG, ADNP, ANKRD50, ZNF529, MTA3, HAUS1, CCDC8, SDSL, RINL, ARHGEF7, CIITA, SLC38A10, DGKI, EIF5A, MPP1, SLC39A6, CHST14, GABBR1, USB1, TOMM5, PBK, KCNE2, RPF1, GDAP1, GALK2, TSSK3, PDPK1, ATP9A, MIA, GPR19, TMEM187, PRKD1, FCRL5, CCDC136, FBXO5, SIRPG, KIT, MNAT1, CANX, MIS18BP1, SLC25A15, NPHP1, CCNK, USP2, SLC25A24, SRSF11, CYP20A1, NAALADL1, PITPNC1, CDC73, PTPRA, SNX10, GNPTAB, TMEM33, RGS20, CCDC42, ERBB2, LTB, SENP6, HLA-DQB1, NDUFS2, TXNDC5, BCAN, ZBED6, CSNK2A2, ZNF827, MAF1, TSC22D2, ATP2B4, ADCY3, AXIN1, AGFG2, SHMT1, CENPS-CORT, ZNF555, SULF1, AMT, TMEM51, NXT2, TRPM1, VEGFA, NES, TRAFD1, ADAM28, LGALS9, SLC39A3, EPHB3, SH2D3A, C1QTNF1, SYNJ2, PCYT1A, HNRNPA0, NFKB1, N4BP3, NEK2, VSIG4, NCSTN, PPP1R12C, NR1H3, HADHA, SCARB1, SDHC, ARL6IP4, STAT5B, UGGT2, DIRAS1, ERMP1, MYH11, CUX1, RCAN1, ARHGAP5, LGALS3BP, TNFRSF19, IL32, MOB1A, CARD11, ANKRD11, SPMIP8, SPTSSA, MS4A14, DNAJB12, HLA-DRB5, EGFL7, TRMT10C, BCAP29, SLC25A27, TBK1, CBY1, COXFA4L2, SEC11C, FOXP3, LURAP1, ZBTB39, BCAR1, MTHFD1, NUP37, MED10, CCDC28B, CCDC50, P2RX7, THAP8, EFCAB11, STXBP1, PNO1, FMNL1, ROBO1, HMGA1, TXNRD2, PON2, SPEN, ATG14, PTGDR, CPTP, TVP23C, AGPAT1, CCNY, THOP1, NEO1, TCEAL2, MNS1, SPTLC2, SPDYE6, IRF2BP2, CCL3L3, MTG2, LMNB1, LY75, ZNF280A, NIPSNAP1, UACA, SPR, ATP6V0D2, RARRES2, WRN, POLR3D, STRIP2, PPIP5K1, MED12, TMEM42, PRKAR2A, RAB13, GPRC5B, CTSL, KHK, KIF27, DARS1, DBN1, SENP5, PROS1, KDM2A, S100A10, CEBPZ, OVOL1, TOR1A, IKBKB, ADPRH, ZNF616, CEBPA, DHRS2, DYRK2, JMJD4, HSPB2, MGP, GNB2, SUCLA2, BIRC7, CDC42, KATNAL1, ZNF493, CSAG1, LY9, AARSD1, HYOU1, MRS2, THY1, NDUFV1, TNFRSF25, GPAA1, FLAD1, SLC6A15, FRAT2, SS18, ZDHHC13, SMU1, MOK, IL16, PDGFB, PPT1, LARP1, PARP4, XIAP, METTL1, CAP2, PPIC, CDC45, TFAM, NXPE3, AKAP9, CCL22, SDR39U1, PTPN7, TARS1, SGF29, GNAQ, SPTBN4, NUAK1, LAPTM4B, INPP4B, GTF3C6, ZFHX4, HOXB13, MEGF10, GPR150, ACTR2, ZNF850, CCDC141, IL19, PAQR8, ZXDC, ZNF565, TMSB15A, PCGF5, RTEL1, RNF121, ATP6V1G3, MUC20, H2AC6, SDF2L1, NAA16, AKAP17A, IFT27, CIT, GPR37, CD247, RELL1, RWDD2A, POLA2, POLR2K, CEP43, FAM78B, AKNA, SELENOF, ANKRD10, LRP2BP, LRRN4CL, MMP14, GATA6, PLOD1, SNAP29, P2RX5, THBS2, MCM7, HOXB2, ZFPM1, MYO9A, TTC24, ERCC2, PGBD4, RNF207, CDC42EP1, NHP2, DHCR24, SAPCD2, OGFOD2, FLT1, CCDC174, OTOL1, INPPL1, CPSF1, ARNT2, TNFSF13B, ECHDC3, RNF44, KLHL2, TDO2, MAP3K6, ZCCHC18, KLHDC8B, MEOX2, DNASE2B, POC1B, GPATCH3, MTHFD2, AKR1A1, COMMD6, C1QB, SLC16A3, GCNT2, STK17A, FKBP8, ANKRD61, PLPP3, NBPF10, CLUL1, MAF, PAK2, RALB, FAU, MGAT2, PIK3R3, ZCCHC3, ZNF10, PRRC2B, STARD7, CTRL, ZC3H6, FOLR2, PTGFRN, BMP7, COA8, B3GNT7, DNASE2, LUM, GBP1, CSAD, CIP2A, NUDT21, SPTBN5, DBNL, NEK4, CD7, RALGAPA2, H3C10, POC1A, CYB561, MCCC1, SSR1, DNAJB5, ERC1, UBE2V2, NID1, HDAC10, ADGRG6, HMCN1, MED30, WIPF3, DGKE, FAM174B, PIGU, FSD1, GINM1, PPL, SEMA5A, SNX7, TOE1, ZNHIT2, BRI3BP, MYLK, ARL13B, DYNC1I2, SMAD7, MDH2, CD72, SH3BGRL, METTL14, ZNF417, RYK, ZNF286A, RNASE6, RNF166, FGF13, ATMIN, ZNF438, IL10, SPINK2, E2F5, PLEKHA4, EXOG, TRAPPC12, GPX2, SGCE, TLN1, HOXD8, SELENOP, PSPC1, NTN4, TSPAN18, TMEM98, MET, KCNK5, PIK3C2B, ITGA9, RHOH, CORO1A, LRRC8A, MTCH2, DYNLL2, AUH, PRTFDC1, LSP1, EXOSC6, POLQ, ZBTB43, UNG, EMC9, RELA, RNF215, SSPN, PSMD13, DEF8, RBM38, ATP5F1A, MAP9, PARP14, CLEC1A, RAB32, RUNX1, DECR1, ROGDI, JCHAIN, RB1, SFRP1, CAT, SLF2, UCK2, FAM133B, RBMS1, SUPT6H, PLAAT4, CABLES1, KAZN, B3GALT2, OSTC, PTK2, TYRO3, TIPE2, SRPK1, SMPDL3A, NEU4, BAALC, MTHFD1L, MCM4, ZNF585A, TSHZ1, KNSTRN, IFT56, GPR65, ZBTB44, NBPF12, UTP23, FOSL2, SCO2, MPND, SERINC5, ARSL, MAP4K4, MED31, TTYH1, NQO1, GSE1, CXCL10, ATOSA, CCL21, SCAF8, SIPA1L1, MIDN, STX7, DLG4, NCKAP5L, CDH24, GPX3, COX7B, TRMT10A, GREB1L, PTGR2, TMEM54, CCDC117, AIF1L, CHMP1B, SCCPDH, PSD4, TXN2, CHD3, WNT1, ABCF2, SOCS5, ACVR1C, IGSF9, PTBP2, IFT80, MLEC, CD163, KIFBP, CISH, RUMY4, TTLL3, LZTS1, RNF19A, MZT1, BTBD3, MEF2C, KIF2A, MID1, MADD, LDB1, FGFBP3, TIA1, TMA7, EXOC4, PPIG, WTAP, DHRS9, GRAMD4, DHCR7, VRK3, ZNF669, PNPO, MAGOH, CD226, NUGGC, GPNMB, CTDSPL2, APOD, TMEM238, ROPN1, AIFM2, PARG, NEFL, ATP8B3, LSAMP, CPN1, PABPC3, PNRC1, FBXO46, CLDND1, RIGI, HLA-DOA, HNMT, OCIAD2, LSM14B, QPCT, RBBP8, COL22A1, KANSL2, SMG5, QRICH2, PHC3, DNAH10, NKPD1, BCL7C, SMARCA1, RNF24, TMEM121B, UBE2V1, WWOX, LHX2, YJU2B, PRDM1, DDX20, DCT, SKIC8, TVP23A, RPE, STEAP1B, GJB1, BOP1, ZNF566, HSD17B14, RTL8C, STAP2, TXK, PARP12, CASP3, TCEAL1, TRAP1, FOXD3, CDC50A, M6PR, BTN3A2, CACFD1, FAM184B, PSAT1, PAK1IP1, ANOS1, SLAMF7, DYNC2I2, PGAP3, EIF5, PIP5K1B, CNOT1, SPSB3, CCN2, CLPB, RIC3, LIG1, HCFC2, PMP22, FOXJ3, NOCT, PPIL1, LPAR5, TXNDC17, CSRP1, ERI2, LAP3, BTBD19, FASTKD1, ZNF460, MLX, OSBPL1A, ZNF91, CLN6, UBR7, HOXA11, RBM17, PCBP2, RIMKLB, MRI1, FBXO31, BLOC1S4, LGI3, TXNDC9, MRFAP1, MACROH2A1, GPSM2, GZMM, TM9SF2, PLEKHA1, FAM163B, GDPGP1, AUNIP, TBCEL, OSBPL3, RALGAPA1, FBXO21, NRP2, LRRTM4, MPV17, STK3, SFPQ, RNFT2, RYBP, BTNL3, DPAGT1, LAMA4, CHL1, POLA1, RREB1, CCN4, XYLB, ZNF106, VOPP1, WIPI1, OBSL1, CFAP210, TRMT1, ABCC2, RIDA, RAB23, ALG8, MSN, AZGP1, HYAL2, TYR, KLHDC4, SNRPA1, SDS, CNNM2, PSMA1, FAM185A, HHATL, STIMATE, SMARCB1, PSMB5, SAMD8, TBCC, MLPH, ACTB, VASH1, ORAI3, NDUFB1, ANKRD27, FZD6, YLPM1, CHD2, ATG10, KRT10, MSI2, ATXN10, ZNF181, KLF11, FOXRED2, BUB1, PSRC1, KIAA0930, KDM3B, UBXN1, OBSCN, BRPF3, LYSET, SAP30L, IRX6, PSMD7, QKI, HECTD2, DOCK3, FXYD5, RNF139, ICA1, HUWE1, SPECC1L, PCNX4, CNTNAP3B, FBRSL1, SSBP3, TSPAN17, STIL, BDP1, TNFRSF13B, FSTL5, KCNN4, SFXN2, LAMB2, ITGA10, COQ5, DPYSL2, HSPA12A, KSR2, NSMCE3, MSL1, TRAPPC13, LMAN2L, TMEM119, LEMD2, TCF12, MICALL2, CX3CL1, ISYNA1, FAIM2, TNFRSF1B, KCNA3, HPS3, CDCA8, PRRG2, SERPINF1, SEZ6L2, R3HDM4, SERINC3, VAPA, ENAH, GEMIN6, XRCC2, MCM8, TFEB, KDM8, ETS1, CYCS, CKLF-CMTM1, SHKBP1, SNTG1, TMEM260, PDHA1, IGF2BP3, DEK, REEP2, OFD1, PARPBP, HAS2, ANXA7, ZNF32, AP1S2, NUCB1, PYM1, PMEL, DERL3, AAK1, PUS7L, FKBP5, RDH11, GRPEL1, MAPK14, FKBP10, EPHA3, SMG6, MLLT6, PLCD1, SLC12A8, OC90, GIMAP5, LRP10, VCP, CAMK2N1, RPP25, TNFRSF10A, NIPSNAP3A, TMEM128, TDRD9, UBQLN1, CNTLN, STEAP1, ARMC9, CXCR4, RND2, CDC7, HEATR5A, USP46, HLA-DPB1, ITPR1, GRAP2, IFI27L1, ARID2, E2F2, ZFHX3, NTPCR
